Gene lists read by software from the paper's tables and supplementary files (Rummagene). Names were converted to human gene symbols, whatever the organism studied; row order is not kept.

Genes (88): ABCA9, ABCC5, ADAMTS6, APBB1IP, ARPC1B, ARRB2, ATP1B1, ATP8B4, BANK1, BCAT1, BLNK, BOC, BTK, C1QA, C1QB, C1QC, CADM1, CD163, CD209, CD300C, CD53, CD68, CD81, CFP, CLEC3B, COL6A3, COLEC12, CSF1R, CST3, CST4, CYBA, CYBB, CYTH4, DAB2, DAPK1, DOCK2, DOK1, EFS, F13A1, FBP1, FCER1G, FCGR3B, FES, FOLR1, FRMD4B, FYN, FZD1, HCK, IL10, IL10RA, IRF5, ITGB2, KCNAB2, LARP6, LHFPL6, MAFB, MARCKS, MS4A6A, NCF4, NCKAP1L, OBSL1, PDGFD, PIK3CG, PLCL2, PLXNC1, PTPN6, RBPJ, RFTN1, SDC4, SLC46A2, SRPX, ST3GAL4, STAB1, STK4, SYK, TBXAS1, TGFBR3, TIAM1, TIPE2, TLR1, TMEM273, TNFAIP6, TYROBP, VAV1, VNN2, VSIG4, WIPF1, ZFP36L2
Column: 12864_2016_2438_MOESM3_ESM.xlsx-Feuil1-ADDITIONAL_FILE_3_Table_S3

Genes (15): GALNT1, MEF2A, MLXIPL, NFE2L2, NRF1, OGT, PPARA, PPP1R1A, RARA, RXRA, RXRG, SREBF1, SREBF2, TOP2B, USF1
Column: 12864_2016_2438_MOESM7_ESM.docx-0-Gene_symbol

Genes (46): CLCN3, COPS2, FGFR4, FOXA2, GLOD4, GTF2IRD1, HNF1A, HNF4A, HOXA10, HSF2, IKZF1, IL25, ITGA11, JAG1, KLF13, LDLR, MAF1, MAFG, MEF2A, MEF2C, MTF1, MYF5, NFYA, NFYB, NR1H3, NR1I2, NRF1, PAX6, PBX1, PPARD, PPARGC1A, PPP1R1A, PPP1R3C, RARA, RXRA, SP1, SREBF1, SREBF2, STARD7, TEAD1, TEAD3, THRA, USF1, VDR, YY1, ZNF281
Column: 12864_2016_2438_MOESM6_ESM.xlsx-Feuil1-ADDITIONAL_FILE_6_Table_S6

Genes (421): ABCA8, ABCA9, ABCB7, ABCC5, ACLY, ACTN4, ACTR1A, ADGRL2, ADIPOR2, AFF4, AGBL3, AGO4, AGPAT1, AGTR1, AHCY, AKAP9, AKR1B1, AMD1, AMPD2, ANKRD12, ANKRD40, AP1G2, API5, APOBEC3F, AQP11, ARCN1, ARF6, ARHGAP17, ARHGAP22, ARHGAP35, ARID3A, ARL1, ARL8B, ARMH3, AS3MT, ASTE1, ATF4, ATL2, ATP5F1D, ATP6V1F, BAIAP2, BAIAP3, BAZ2B, BBS9, BCAS2, BCL7B, BICD2, BLCAP, BLOC1S2, BSDC1, C19orf53, C1orf52, C5orf63, CA5B, CACUL1, CALD1, CARMIL1, CBLB, CCDC160, CCDC50, CCM2, CCSER2, CD164, CD302, CDK8, CDKN1A, CEP57L1, CHCHD1, CHCHD4, CHD6, CHMP4B, CIBAR1, CIRBP, CISD1, CMAS, CNOT7, COLEC12, COMT, COPS4, COPS5, COQ10B, COX6A1, CPEB4, CPPED1, CREG1, CRKL, CRLS1, CRYAB, CSNK2A1, CSTB, CTSA, CTSD, CUL4A, CWF19L1, CYCS, CYSTM1, DAZAP2, DCAF6, DEDD, DERL1, DHRS7, DLAT, DLC1, DNAJA2, DNAJB1, DNMBP, DPH3, DUSP10, DUSP8, DYRK1A, EEF1E1, EHD1, EIF3J, EIF4A1, EIF4G1, EIF4G3, ELOC, EMC3, EMC8, ENY2, ETF1, EVL, EXOSC1, EZH1, FAM168B, FAM241B, FBXL5, FDX1, FEM1A, FNBP1, FNDC3B, FOXN2, FOXN3, FRMPD1, FTSJ1, FUS, FYN, FZD7, FZR1, GALM, GALNT7, GCLM, GID4, GLCE, GLO1, GNAI3, GRK3, GSK3B, GSTK1, GTF2E2, GTF2IRD1, GYS2, HABP4, HACD3, HBZ, HGF, HIF1AN, HIKESHI, HK2, HMGB2, HMGCR, HMOX2, HOMER2, HPDL, HSPA12A, ICE2, IFI16, IFNA8, IFT57, IGF1R, IL17C, IRAK2, ITGB5, ITGB8, ITPK1, ITPRIPL2, JMJD1C, JMJD6, JMJD8, JMY, KCMF1, KCNQ1, KCTD21, KLF3, KLHDC2, KLHL2, KPNA1, KPNA2, KPNA3, KTI12, KYAT3, LARP4, LCK, LCN2, LDHD, LDLR, LEP, LITAF, LLPH, MAN2A2, MAPK6, MARCHF5, MBOAT7, ME1, MED10, MED31, MIX23, MKKS, MLLT3, MMS19, MOB3B, MOCS1, MPC2, MPP1, MRPL43, MRPS10, MRPS18C, MRPS30, MTAP, MTMR7, MYO9A, NAA15, NADK, NAMPT, NAP1L5, NDUFAF4, NECTIN2, NEK7, NFKBIB, NIP7, NIPA1, NKRF, NMT1, NOLC1, NR0B1, NT5DC1, NUFIP2, NUP50, OGA, OPTN, OS9, PABIR1, PAFAH1B1, PANK3, PAPOLA, PBX1, PCBD1, PCGF3, PDE6D, PDHA1, PDHA2, PDK1, PEX13, PFDN2, PGP, PGRMC2, PI4KA, PIP5KL1, PLGRKT, PNPLA3, PNRC1, PPP1R15B, PPP2CA, PPTC7, PRAM1, PRKAR2B, PRNP, PRR13, PRRG1, PRSS35, PSMA1, PSMA5, PSMD1, PSMD12, PSMD7, PSMD8, PSME3, PSME4, PSMG1, PSMG2, PTGDS, PTRHD1, PXK, QKI, R3HCC1L, RAB5IF, RAD23B, RAP1GDS1, RCC1, RCOR3, RDH11, REV3L, RHOQ, RIN3, RMP64, RNF126, RNF130, RNF215, RPF2, RPGR, RPL26L1, RRAGA, RRS1, RTN3, SAR1A, SAR1B, SBDS, SCMH1, SCUBE3, SDF2, SEC22B, SEC23B, SELENOW, SEMA6C, SENP5, SEPTIN11, SETD3, SF3B5, SFT2D1, SH3D19, SHISA4, SLC16A13, SLC25A16, SLC25A36, SLC25A44, SLC2A5, SMS, SMYD2, SNAP29, SNAPIN, SOX9, SPCS1, SPECC1L, SPPL3, SPRYD7, SRSF11, SSBP2, ST7L, STN1, STX11, SULT2A1, SUZ12, SYDE1, SYNE2, TBX20, TDP2, TECPR2, TET2, TEX261, TEX9, TIMM17A, TIMM23, TIMM23B, TIMM8A, TINAGL1, TLK1, TMED5, TMEM245, TMEM70, TMEM87B, TOR1B, TRAF2, TRAF3, TRAF5, TRAPPC4, TSHZ1, TSR3, TTC13, TTC7B, TXNL4A, TXNRD1, TYK2, UBAP1, UBE2D2, UBE2G1, UBE2J2, UBE2L3, UBE2N, UBE2NL, UBE2V2, UBE2W, UBE3A, UFD1, UFM1, UGP2, UHMK1, UNK, UQCC5, UQCR10, USP32, UTP23, UVRAG, VAPA, VCP, VDAC1, VDAC2, VDAC3, VPS37A, VRK2, VRK3, VWA5A, VWCE, WDFY4, WDR83OS, WDR86, XKR8, YBX1, YPEL5, YTHDF1, YTHDF3, YWHAG, ZBED5, ZBTB5, ZCCHC3, ZDHHC17, ZFAND5, ZHX1, ZNF184, ZNF268, ZNF292, ZNRF2
Column: 12864_2016_2438_MOESM1_ESM.xlsx-Feuil1-ADDITIONAL_FILE_1_Table_S1

Genes (44): ACOX2, ASNS, ATP6AP2, B4GALT5, CCDC85B, CD53, CNIH1, DLC1, DNAJB5, EBAG9, FEM1A, GALNT1, GATA4, HSF2, ITGA11, KLF13, MAF, MAFG, MAPK14, MASP1, MEF2A, MEF2D, MLXIPL, MTF1, MYF6, NFE2L1, NFYB, NKX2-1, NRF1, OGT, PPARA, PPARD, PPARG, RNF10, RXRA, RXRG, SEC16B, SOX1, SREBF1, SRY, TOMM7, UBL4A, USF1, ZNF268
Column: 12864_2016_2438_MOESM5_ESM.xlsx-Feuil1-ADDITIONAL_FILE_5_Table_S5

Paper: PMC4758018
